Source: Rummagene, which extracts columns of genes from supplementary tables. Genes are given as human symbols even where the study used another organism, and not in the table's order.

Genes (1599): EPG5, THAP12, ZNF117, SPATA7, SMAD4, STK24, CARD8, ICE2, ZNF736, CLEC2D, EVI5, SPMIP4, HGF, UST, APOC1, KLHL6, NAA30, TIPE3, BIRC3, KCNMA1, NNT, WDR49, CTSS, ZNF709, ATF7IP, RNF217, CNOT4, HERPUD1, SLC44A3, HIBCH, MCOLN2, LAPTM5, AMOT, SLC41A2, SULT1C4, STK4, RASA1, CD59, APC, FXYD5, ERBIN, ID4, BRWD3, BRCC3, SRGAP1, FBXO28, RIGI, NOAZFP, PLTP, STAG2, CYB5D1, FNDC3A, ARHGEF6, NPM1, RDX, KLHL13, SNX10, CHPT1, CAMK2D, MSRB3, SLC35A3, CADPS2, B3GAT2, PLEKHA5, TRA2A, PBX1, SULT1C2, MMGT1, EHBP1, LILRA6, ZNF780A, CREB1, TOM1L1, SP3, CEP57, TAB3, APOBEC3G, SPPL2A, GTF2F2, DCLK1, TPRG1, AQP4, NKAPD1, CNTLN, HLA-DRA, LHFPL1, PUS10, LPAR4, GIMAP2, SAMD9, RNF145, QSER1, MTRES1, PEX13, ZDHHC2, UBE2B, PAMR1, ME2, UBA3, TANK, PRRX1, ANKRD45, KLF10, ADPRM, B3GALNT2, GNS, SRSF1, ITM2C, MFSD1, SLC43A3, DNAH5, LPL, NMD3, TNPO1, MATN2, FAM91A1, MAML2, B2M, CLOCK, ABHD13, STK26, VANGL1, FUCA2, ANTXR1, ZMAT3, AKAP13, TCEA3, ABI3BP, TMEM14C, CCND2, DDX60L, ZNF568, DTD2, CC2D2A, CTNNB1, SMNDC1, ASB3, IFNAR1, NUP50, GGCT, EZR, BCKDHB, RABL3, SHLD2, CHIT1, GZMH, GSR, METTL9, ZDHHC6, GOLM1, SNAPC3, FNDC3B, PAG1, CREG1, ARHGAP6, ARHGAP10, NBPF10, SPIN1, OCRL, CCDC9B, CFAP300, RASGEF1B, SYDE2, NEMP1, DEK, ZNF468, TLR3, HTRA4, HACD2, ANOS1, LRRC2, HUS1, GZMK, ZNF154, NCKAP1, CHST9, DENND6A, TXLNB, ATG5, ZNF284, RNF6, DCP2, GNAI3, PPCS, ZBP1, C5, PLEKHA3, RGN, PRMT9, AP1S2, ZMPSTE24, SERINC2, TMTC3, SLC39A2, LDAF1, PPM1L, SLC16A2, LRRC28, RB1CC1, SYCP2, PTGR2, ARB2A, ABCB10, CUL4B, AP1AR, GDAP2, TFEC, UGCG, FCHO2, GALNT3, ZNHIT6, DRAM1, BANK1, LCA5, GLYATL2, R3HCC1L, EDNRB, NUDT5, GPM6A, CD302, TCTN3, SH3BGRL, ZNF567, LIMS1, RRM2B, PLA2G7, KCNJ8, SIAH1, HACD4, CCRL2, TMEM192, MORN5, CXCR6, NOTCH2NLA, EGF, CD68, RAB12, GPBP1, SBSPON, HELZ, ITGA6, CD58, PABPC1, ANKRD6, S1PR3, STEAP2, NCOR2, RBBP8, TENT5A, EIF4B, SEC23A, CDHR3, HMGN1, SSPN, MGAT4A, ANAPC4, ITGBL1, RAB18, ACOT9, SMC5, SSR3, RAP1B, CAPZA2, LARP7, SEC24A, SYF2, TP53INP1, NEK11, TBC1D23, DNAJC10, TMEM218, RSPH3, APOBEC3C, CD37, TMIE, RFX3, ZDHHC7, HIPK1, HHAT, CBFB, ATG12, RNASE4, ARMC10, SNAP23, DPP4, CHML, ATF7IP2, SPATA18, HAUS3, LZTFL1, P2RY8, ITGA4, RBM41, ZNF677, JAM2, ZNF354B, CLEC7A, LYRM2, TMEM74, SLC16A9, DENND2D, ACSS3, SERPINE1, CEP295, SH3BGRL2, EIF3M, B3GLCT, FAR2, STXBP4, CCDC50, GOLIM4, AP3M1, BTN2A2, CHMP3, ABRAXAS2, VPS13A, IGF2BP3, TNFRSF19, PARP14, PTPN12, LRRK2, CXCL12, HSD17B11, TCTN1, PDGFC, PRKCH, NPL, CD44, ECM2, NSA2, FAM111A, COMMD10, TMLHE, CIBAR1, PDE3A, PRPF40A, MID1, SORBS1, TP53I3, MSN, MRPS30, FMR1, KDM5A, KLF6, CEP20, TARDBP, P3H2, RANBP2, CCNJ, SLC2A9, CRTAP, GTF3C3, TRDMT1, SCAND3, TRMT5, DAB2, APPL2, ZNF148, FRMD3, CTSZ, ZBTB35, FHL3, GPAM, PAN3, HIBADH, LIX1L, KCTD12, TMEM267, PLSCR4, CACHD1, MICB, PRDX3, FSBP, KRR1, KPNA4, RIT1, LACTB, NPC2, KLHDC8B, GLIS3, CNOT6, PPIL4, GYPC, STX3, REXO2, MS4A4A, DPY19L3, MTPN, PIK3R5, TTC9, SEC11A, RSBN1, GPN1, STAMBPL1, ASDURF, SNX2, ZNF681, PABPC4, NEDD4, LEPROTL1, PHEX, PRIM2, PHF11, NUCB2, PGGT1B, EIF4G2, GPRIN3, PPP1CB, AP3B1, BLM, SLAIN2, MAT2B, EIF5, SMAD2, ATP6AP2, PSMD5, CLEC4A, DDAH1, FPR3, MLF1, CHRNA1, GCC2, SOAT1, WWP1, RRAGC, LYPLAL1, DAAM1, DNAJC13, COBLL1, UBE2D1, MANEA, TIGIT, BIRC2, TRPM7, FCGR2B, CD24, SYS1, CWF19L2, FUT9, ZNF525, PTEN, HFE, ZSCAN12, VMA21, AKAP19, PRCP, PPP2R5C, F2R, ITPRID2, SGPL1, PALLD, IKZF3, MBD2, FILIP1L, OTOA, AKR1B1, NEK6, SLCO1C1, RBM27, NUP155, PDCD4, CTNND2, MAT2A, PLP2, ZNF559, EPCIP, F11R, FDX1, CMBL, TMEM69, RAB11FIP1, ATL3, NIN, GRSF1, OSGIN2, ARL14EP, DYNLT3, PALB2, KCNJ5, GON7, SLC1A3, ULK4, TEX26, GMFB, CLNS1A, CTSC, ZHX1, AMIGO2, CASP6, ATP6V1C1, CDCP1, TIGAR, HLA-DQA1, YES1, CFAP97, NSMAF, FNBP1L, RECQL, PLA2G2C, SENP8, CDKN2B, INHBA, WDFY1, SAMD9L, TEAD1, CDC73, ZMYM1, JAML, ZFX, PRXL2C, RAD51B, ADPGK, EIF2AK2, NUS1, TMX3, SLC19A2, PDLIM5, MINDY2, NAP1L1, ANKRD28, NEMP2, BLTP3B, BMPR1B, PARP15, MARCHF7, PEAK1, BMP2K, NUP43, ZNF114, PACRG, ARL2BP, CEBPZOS, ATP13A3, PTER, CNOT1, VNN1, PARP4, IRF2, ALG10, RBM12B, MRPL1, THADA, CDO1, C3orf38, PECAM1, NFIB, TMEM68, CNIH1, ZNF277, C1QTNF3, GALM, NR2C2, METTL24, TMEM200A, LGALS3, IL33, AHR, NSMCE2, OSTC, NBPF19, ACOX2, ATG7, XPR1, PPP1R12A, GCNT1, CROT, FAM114A1, OSBPL3, EFCAB11, TRDN, CCNG1, CCDC6, GAR1, LTBP1, OTUD4, NHLRC2, SNX3, DYNLT1, ARL13B, DNAJC25, RIPK2, CCPG1, STAG1, PIK3CA, PIH1D2, IGF2R, SBF2, TRIM34, ZNF436, TIMCC, CHTF8, ECRG4, SERPINB1, HLA-DPB1, GM2A, RCSD1, PHYHIPL, XKR4, SOX6, IGFBP7, DDR2, ARMC1, MORN2, PNPLA4, PHKB, IL2RG, LPP, ANXA1, SLC44A5, SLC25A24, GABPA, IL13RA1, LRAT, CIMAP3, ZNF836, TMEM65, HTD2, PLEKHF2, VN1R1, CD8B, PDP1, VIM, SETDB2, CDV3, RAB29, ANO6, AMOTL1, RILPL2, CENPS, ATF1, PTBP3, EYA2, SRP9, EFCAB7, SOS1, AZI2, GLB1, UBE2V1, NEXN, CBX5, ABHD2, TUB, PROS1, FGL2, ATOSA, MAN1A1, GNA13, DNALI1, ANTXR2, ARHGAP24, NEK4, MS4A14, APPL1, TMEM170A, SLC37A2, TMED8, NEK1, SLC39A12, CNOT7, TGFBI, ZNF197, TGFBR3, SLC38A1, DCHS2, FAM81B, ZNF200, IQCK, FNIP2, SLC35G2, CSNK2A2, CDH10, FHL1, ARFIP1, GSTO1, CEP126, RHOA, GYG1, LRRC70, IRAK1BP1, RAP2B, CD84, C3AR1, PKD2, ITM2B, TM9SF2, ADAM9, CD2AP, NIPA2, RBM47, ZNF621, WWTR1, AASDH, ZNF491, NIPSNAP2, MERTK, SMAD5, ZNF426, EIF2A, BCL10, TAX1BP1, ZNF700, RPP30, AR, DARS1, ZCCHC10, CFD, ROCK1, ADPRH, GNPTAB, CD63, DNASE2B, PRKG1, S1PR1, SLAMF6, PIK3C2A, OGFRL1, CYP2U1, NADK2, ABI2, DSC2, ARHGAP15, SETD7, CLIP1, C8orf34, MORC4, ZBTB33, DMRTA1, AXDND1, SLC40A1, ZNF660, DYNLT2, HSPA4, RNF38, TCN2, SLC7A11, FCMR, HS3ST2, ZNF91, RTP1, SEMA3D, LIFR, RAB3GAP1, CD96, GNPDA1, LRRFIP2, ZDHHC15, TFAM, ARPC3, CP, DOCK11, ST3GAL6, STK33, STK38L, BTK, ABCG1, FAM199X, DNAJC24, PMP2, TMEM107, RAB11A, SERPINI2, CHURC1, GPNMB, ZNF506, GYG2, ZNF184, TMEM47, SUZ12, USPL1, MYL12A, GPR157, BROX, SOD2, SLC30A5, CREBL2, PNPLA8, DNAL1, HEXB, KCTD20, TRIM4, BLOC1S5, DCUN1D3, PLBD1, COLEC12, QNG1, RSL1D1, EVI2B, CANX, PRIMPOL, GSAP, FAM149B1, PRKAG2, BCLAF1, SIGLEC8, MTMR11, DOCK7, RNF19A, HEXA, MFAP3, AXL, NES, NCF2, PPARG, STEAP1, NFIA, AP1S3, GPR137B, ALOX15B, TNFAIP2, SERP1, UHMK1, CFI, MDM2, FGR, NHSL1, ANXA2, ENTPD1, C5orf63, CYP4F12, PPT1, DIAPH2, CEP112, RGS1, YAP1, ETF1, TMEM220, KCNE1, KCNE3, TLK1, ARHGAP42, TAOK3, ZNF441, MS4A7, BBS12, CAPG, SH3BGR, OTULIN, ADH5, PDE3B, PSME4, PALMD, ZBTB10, UGP2, SMURF2, SMAD1, HLA-DMA, B3GNT5, ABCC9, APOL4, VAT1, SAMTOR, TMEM150C, ENKUR, DDX52, CRLS1, PKN2, MRS2, ZNF766, NXT2, ATP2B1, GABPB1, MRPL19, TMEM248, LMO3, RAB27A, LCP2, TRIM14, SYNPO2, PLRG1, TVP23B, CRTAM, STK17A, SPA17, CD86, RB1, CSTA, CASP3, RNF115, GAN, EFEMP1, CACUL1, WBP4, ADD3, XK, CELSR1, SESN1, LIPA, NEBL, PON3, PTPN22, ABCA1, LARP4, BNIP2, ST13, HSBP1L1, KCMF1, POT1, CRLF3, YTHDF3, IFT57, ADAM22, TMEM184C, DPEP2, DYNLT5, SYNJ2BP, CYP11A1, SLAMF7, COL4A6, PSMG2, CD3E, SH3GLB1, DMC1, GALNT1, PRKD3, GHR, GORAB, TSTD1, RANBP3L, SAMD13, STX7, P2RX1, SPG21, SCP2, ZNF654, SLC47A2, UBXN2A, CTDSPL2, RASSF9, SLC16A4, HLA-DOA, ERI1, RRAGD, FLI1, EFHB, CALCRL, TMED10, CASK, WDR31, MOB4, ERMAP, GAPT, CELF2, NUFIP2, MAPK1, BEAN1, CALU, IPMK, SLC25A43, SMS, P2RY2, CXCL16, GRN, ANKRD49, TMOD3, CTSL, CENPL, BHMT2, PFKFB2, NBN, RAP2C, GALNTL6, HAVCR2, AIDA, ABLIM1, RBM24, ABRAXAS1, FIBIN, CYRIA, CAST, PIAS1, TLR7, DCAF5, BCL2L11, ZNF217, LMAN1, ERLIN1, SYNC, CLHC1, TMEM51, CSF2RA, SPICE1, SMN2, MIS18BP1, ARRDC4, FBXO36, CRYZ, CSGALNACT2, ELMOD2, TERF1, ADAM17, TDP2, CCDC80, TTC8, ARK2N, CD109, MXRA7, ARPIN, HEY1, CCDC34, SLF1, TAB2, UTRN, SPAG1, PAM, PATL1, RAB23, SDCBP, BAALC, DOP1B, TGIF1, RPF1, WAPL, FAM135A, MKX, NKAIN3, RAB31, NCK1, TBL1XR1, HPS3, TENT2, PM20D2, GPR65, CRYBG1, PDE7A, ZNF845, MAOB, ZNF790, LINS1, PTPRG, DKK2, LY96, MAP3K5, HS2ST1, ZNF429, MTERF2, RARRES1, LMNTD1, LAMTOR3, COG5, DENR, LRRC34, DNAJC5B, CCL18, RIMKLB, ACTR6, SCIMP, XIAP, STAM2, M6PR, DNAJC15, ABCB7, FBXO11, ANAPC16, DRC9, KITLG, LYZ, CPE, ITGAX, MYOF, HSDL1, AEBP2, TSHZ2, ATL2, SWAP70, ATXN3, LY75, STX17, ERGIC2, CHST15, HIPK3, MAP4K3, ESD, LONP2, ZNF701, SOCS4, GLUD2, ANO5, SEC14L6, CBL, ZC3H12C, TGFBR2, MTX3, FAT3, DENND1B, RAVER2, E2F3, DGKB, GBP5, SNX7, PANK3, MORC3, IKBIP, DIAPH1, NKG7, CPVL, TMEM263, TBC1D1, SNN, CETN2, SUCLG2, ZNF569, STX11, NRP2, SLMAP, CBX3, ERP44, VWA3B, LAPTM4A, ARMCX3, ZC3HAV1, NLRP1, MSR1, GTPBP10, GADD45G, COL8A1, CAPN7, TC2N, IL6ST, SLC10A7, ZNF28, FREM1, ZNF600, CNTNAP3B, DTX3L, USP51, MGAT4C, YME1L1, PLXDC2, CEBPG, FUCA1, EMP3, TNFRSF14, WEE1, CEPT1, DRAM2, ZNF573, LILRB5, TNFSF8, KLHL7, XRN2, SYT14, TLR5, ELF1, CUL3, STOM, RESF1, NT5E, SYNCRIP, MPZL1, LRRFIP1, RALGPS2, KCNK2, GPX8, BMPR1A, GUF1, APOE, UBE2D3, CD74, PATJ, NOTCH2, RHEB, RBM43, ST8SIA4, SMAP2, GDPD2, CMTM3, ORMDL1, CLIC2, MGST1, IL18, LTA4H, ADAMTS3, OLR1, EIF3F, ABI1, ACTR3, SMIM30, LPXN, EIF2S3, CPM, SLFN5, MLPH, RAB1A, SLC15A2, FHIP2A, RMDN1, DCAF7, CERT1, ATXN7, CHRNA6, C1orf87, PPP4R3B, SRSF10, CMTM6, EIF3E, MAP3K1, BRI3, DNAAF4, CNEP1R1, TMEM123, RPS6KA3, FAS, DPYSL3, FGF2, IFT22, TMOD2, GAS2L3, LYSMD3, ELP4, IFNLR1, UBE2A, PEX2, S100A10, PLXNC1, CFLAR, STXBP5L, HOPX, UBXN2B, PLAU, MDFIC, EBAG9, MEF2A, B4GALT1, MOB1B, SMIM19, CXCR4, SKIL, CD300LF, UBE2E1, CERKL, BEND6, ZNF432, CHL1, CTSD, SMPDL3A, HLA-DQB1, KLF11, LYPLA1, ADA2, TRIM22, CADM1, MIER1, NUDT4, APOL6, GCLC, PRKAR2A, MOCS2, TMEM67, ENAH, FCGR2C, SRR, CC2D2B, B4GALT5, VIRMA, FBXO8, IRAK4, ASAH1, SLC30A7, LRRCC1, RRAS2, MAP3K20, ZNF267, TMX1, CELF1, CCNG2, STK17B, ARHGAP18, CLINT1, SNTB1, MAPK1IP1L, LCORL, GALNT4, GNB4, ARL5A, CERS6, HSPD1, RCBTB2, LYST, FAP, MS4A6A, CTSB, BMPR2, ZNF770, RNASEL, CCDC28A, DDX50, MANBA, SMC4, GIN1, MAP3K2, DNAI7, WDR38, IPO8, ITPRIPL2, PMPCB, NABP1, SLC25A30, MCFD2, CMTR2, MOB1A, TRAPPC11, CCNC, OSBPL11, RAN, CLDN23, HMGN4, SEPTIN11, ZNF33B, SPX, SULF1, PFN2, PARP11, TRAM1, ARMCX1, RP2, MMP2, REST, GTF2H1, TAGLN2, IREB2, ZFP36L2, SNTB2, ARL8B, TLR4, SNX5, DOK5, RNFT1, COL22A1, PTPRZ1, EXPH5, NRCAM, ANAPC13, BIRC7, DNAJC3, SERBP1, SEL1L3, IPO7, TNIK, CDK2AP1, ZC3H7A, PCNX4, MOSPD1, DARS2, HADH, SLC39A8, FER, KCTD9, ST7, FGF20, ATRX, XPOT, CDC16, NAA50, MAFB, RPS27L, CA8, STON2, DCK, NCBP2, SLC15A3, DERA, PI4K2B, ITSN2, TMED5, OSTM1, PKIA, TIFA, SKA2, RWDD4, FAM151B, WDR26, MIMS2, SDC2, CHAC2, PRELID3B, COQ2, HDIP1, UBXN7, CLIC4, PDS5A, PKD2L1, TRAF5, KRCC1, TWF1, GXYLT1, UEVLD, CR1, AGO4, DESI2, CD2, PSAP, RALBP1, PAPOLA, EEF1AKMT1, DCAF10, RIC1, HLA-DPA1, PLEKHA2, SLC38A6, TAPBP, PARP8, PCMTD1, GLIPR1, ATP6V1B2, WLS, LYSET, SNAI2, MARCKS, RIOX2, TEC, ZEB1, IFT81, CAPRIN1, POLI, HSPB6, PPP1R1C, PDK3, MEMO1, AKR1C3, DTNA, GOLPH3L, DRC1, KCNN3, EFR3A, SLC7A7, IL17RD, CEP78, ZNF345, NCOA2, RBM7, GFPT1, SINHCAF, SLC46A3, APLN, MR1, TMEM60, ARL6IP5, CHUK, NUP160, SRGAP2B, F2RL1, EPB41L5, SLFN11, STX6, PHACTR2, IQGAP2, PPP4R3A, CCNT1, BLOC1S6, CREBRF, PSAT1, TM6SF1, UBXN10, ZNF772, ARHGAP5, MRPS14, THOC2, LY9, GNG5, IL15, GPR161, RDH5, AGBL3, VPS45, C6orf62, ALDH1A1, PRKAR2B, CUL4A, CEP135, EPHA5, IL7R, SRI, DHX40, GPD2, ASXL2, NME5, ZNF487, UBE2W, CD48, JAK1, ADAMTS5, M1AP, HSDL2, GABRG1, RPA1, VPS35, TMEM216, ADAM32, SPATA4, PTAR1, CPSF2, USP46, ZNF888, SCAF11, DENND4C, RASSF3, P2RY1, HNF4G, RPLP2, TAF1B, IL1R1, MBNL1, CD151, CTSH, AZIN1, BORCS7, CD8A, BMF, CCDC160, CNOT6L, ACP5, COL21A1, CPNE3, TBCEL, FZD3, CASP8, TSPAN3, CAMSAP2, SMARCA1, RHOQ, A2M, TSKU, CDCA7L, FBXO30, ZBTB41, TEX2, JAK2, ATF2, GNG12, CSGALNACT1, SHOC2, CDC42EP3, GUCY1A1, RCHY1, DMXL2, RSL24D1, TMEM243, PCYT1A, TCEA1, PIK3CB, PHKA1, IER3IP1, TWSG1, EFCAB13, DISC1, PRDX6, CCDC190, SEC22B, MRPL13, POGLUT3, PGR, KYNU, RASA2, BBOX1, GFAP, MED21, DCT, ZBED8L, SLC4A11, RPE, FBP1, VPS54, VCPIP1, ABHD17C, DTWD2, GBP3, KLHL5, ZNF501, CORO1C, SCYL2, MRE11, NEDD1, N4BP2, GRAMD2B, TSPAN6, HSPBAP1, GOLM2, HNMT, SIRT1, LGMN, OSBPL8, ITK, UPRT, DCLRE1C, SCFD1, CASP7, CLN5, SCPEP1, UBR1, CIAO2A, PLGRKT, FERRY3, ABHD3, APOBEC3F, RNASE6, PLCXD3, DPH3, RCN1, FBXW2
Column: NIHMS2069122-supplement-5.xlsx-TableS3D-Unnamed_21

Genes (60): LHX2, MORN1, UPK3BL1, SLC38A5, NDRG2, TRDN, RASA4B, RFX6, DIO3, CLDN15, PAQR6, CCDC178, INSM2, ENPP6, PUM1, TMSB15B, POLR2J3, C15orf40, SCARF1, CSTPP1, DNAH17, TBC1D3E, SLCO1A2, SCUBE2, L1TD1, BBS1, PLIN5, TBX5, DNAAF1, FOXG1, RASA4, ZNF177, VWA5B1, FOXN4, ZNF559, TSTD1, CHRND, CASS4, PRKN, PTCH2, TMEM107, CRYM, SAXO2, PLXNB1, NPIPA8, MYH3, SPMAP2L, SFPQ, SLFN11, FAHD2B, MAPK15, RSPH9, RIBC1, RSPH1, C4B, RANBP3L, C9orf72, TEKT2, PRELP, CASQ2
Column: NIHMS2069122-supplement-5.xlsx-TableS3E-Shared_DE_genes_between_Ziff_et_al_2023_and_this_study

Genes (48): RNASEL, GDF15, MTHFS, UBE2A, PRRC1, SAR1B, ATIC, UGCG, UAP1, CRYZ, TMEM87B, TOMM5, MFSD2A, TRIAP1, CD70, PRKAG2, MRPS35, ACAN, RHOB, MRPL18, MAFF, MDM2, RNASEH1, MAMDC2, RAB5IF, DNAJB9, TCEAL6, PCDHB5, ABL2, ARF4, GHITM, ARCN1, LCN9, STN1, EI24, SHISA9, NT5DC3, TXNRD1, TNFRSF10B, CDKN1A, RFLNB, FOXF1, LRRC59, PAX9, PITPNB, KDELR2, ATP10A, SH2B3
Column: NIHMS2069122-supplement-5.xlsx-TableS3E-Unnamed_7

Genes (73): MYO5B, MSL3, AMFR, THPO, TTC34, CCDC86, RTL8B, STK33, PCDHB11, LGALS3BP, OTUD5, GNS, FMN1, MANEA, AMZ2, SLC9A7, TMEM164, PCDHB7, MC4R, ALCAM, TMEM185A, POLR3A, GFAP, OCRL, NEFH, MMGT1, SPACA9, AHNAK2, PLD3, NPIPA8, NGEF, HOXD10, TAC1, SLC35G5, SGPP1, IGSF11, PIR, LRRC46, SYN2, HOXC12, PRKCA, CYGB, ECHDC2, USP14, KCND2, MID2, RNF128, TCERG1L, GALC, SLC8A1, TMEM245, BPNT2, PENK, HAP1, PCDHB10, FGF13, VCP, FAM199X, PCDHB4, CLTRN, SLC16A2, MYC, DGLUCY, TBC1D3, APOA1, GPR155, ROPN1B, SLC25A53, TAFA5, UPK3BL1, LONP2, GPM6B, UQCRFS1
Column: NIHMS2069122-supplement-5.xlsx-TableS3E-Unnamed_14

Genes (79): TWIST2, HMX2, MAP4K2, COL13A1, PEG3, PCDHA10, RPL39L, TIFA, ZNF350, ZNF302, ARHGAP25, ZNF736, OSTN, ZNF493, FAM24B, VPS45, TBC1D3C, TXNRD2, HSD11B2, DNAJC9, MTLN, GRM2, ZNF879, ISYNA1, EDN3, PAX2, FZD10, ZNF682, ZNF585B, SLC35G1, PCDHGA10, KCNN2, C4orf33, SOX18, LHX1, ZNF506, MECOM, MGAM, TAF7, CDH24, DGCR6, KDM7A, HMX3, BUB3, ZNF669, TRA2A, ZNF737, AUH, ZNF608, PTPN18, CTXN3, PCDHB15, DNAJC17, ZNF649, ZNF439, C1orf174, ZNF440, GRIA1, LHX5, ASIC4, FSTL4, RHBDL3, BMP7, SFXN1, ARMCX5, SLC26A6, GTF2H2, USP15, ZNF177, ZNF229, RARRES2, ZNF454, SORD, DMC1, ECI1, TBC1D3H, SFN, SKIC8, ZNF883
Column: NIHMS2069122-supplement-5.xlsx-TableS3E-Unnamed_21

Genes (1549): TMEM177, MACC1, TMEM223, CDK4, ABRACL, SYBU, IPO5, ARL4A, IDH1, PLSCR5, AIF1L, NAB1, KIF18B, ESF1, FANCL, RBBP4, AMOTL1, MPDZ, EFCAB11, MYB, SLC1A3, MBNL3, OPN3, ANP32E, MAML2, ZCCHC3, USP46, CCDC169-SOHLH2, OSBPL1A, NCAPG2, MIS18BP1, TMEM43, HYAL2, MYO1B, CERT1, HP1BP3, RNF144A, TMED5, NDP, PPARA, C17orf75, CHEK1, SMC6, RFC5, PTPRG, MINPP1, HNRNPA0, PHC1, TBL1XR1, SPICE1, CELSR2, LRRC2, SOWAHB, TMEM170A, SPTLC2, KIAA1958, YARS2, GALNT17, PCNX4, NFYB, C8orf88, DTL, NMT2, RASL11B, MBIP, QKI, DOLPP1, MAPK1IP1L, RIPOR2, SYNGR2, SFT2D3, PHGDH, TMEM216, IDH2, RIDA, ARGLU1, SLK, POGK, SMOC1, C12orf75, PTX3, PCDH20, B3GALT5, CSTF2T, ABAT, PRR4, CDCA3, ODC1, SEPHS1, ASPNAT, OBI1, ATAD5, SCD5, KLHL4, IQGAP2, CDC25A, BCLAF1, UHRF1, EFCAB14, APBB2, JKAMP, SMARCA1, SLAIN1, GHR, C2CD2, KIF14, NME5, PKP4, MAT2B, CLDN12, REEP3, ZBTB14, MRAP2, LONRF1, SH3PXD2B, NUDT10, H6PD, CDCA2, RNF34, TFDP2, LPAR4, EWSR1, MND1, PI4K2B, AK3, TOB2, EMP1, DAG1, DHFR, TBC1D5, PPIH, BAZ1B, SGCD, TMEM254, ZNF146, AKAP5, URI1, EXTL2, SOCS6, RPS6KA3, SSX2IP, SERBP1, TIFA, NEUROG2, HDGF, SRSF3, PRLR, ZNF3, RAB31, SV2B, MAD2L1, TMEM170B, COLEC12, CIT, TAF9B, RAB38, EIF3A, KIF4A, ACSS1, HIGD1A, IMPACT, FBXO5, SYNCRIP, RPIA, GMFB, PHF19, HNRNPH1, TMEM64, WDR35, MSH6, POLR2G, MID1, DACH2, ELMOD2, SUCLG2, PAX7, ASB4, VANGL1, UNG, SPIRE1, DIMT1, ABCB10, ABCA13, HDAC9, THSD7A, RFTN2, GLRB, PLAT, CKAP2, MAGOHB, UTRN, SLITRK6, ZMYM1, TSPAN31, CCDC85C, BEND3, ALDH18A1, NEUROG1, TRIP13, NDC1, CAPZA1, PPP4R1, ZNF180, PGCKA1, GAS1, USP16, IHH, BCAP29, FAM161A, TMED1, ANKRD29, ANLN, TMEM117, OTUB2, BMAL2, LMNB1, PRDX4, TRNT1, APCDD1, MRPL42, FNDC5, TGFB2, ARHGEF26, HNRNPL, DTX4, TMEM47, DOCK1, C1GALT1, DACH1, FAM135A, SERPINE2, RTRAF, ANKDD1B, ZBTB41, TSPAN12, ZNF518A, KHDRBS1, TMPRSS7, TONSL, MCFD2, CHAF1B, TMEM209, NTRK1, STYX, TIPE1, H2AX, CACNG6, PA2G4, RALGPS2, AGL, ATP9A, SLC39A10, RCC2, SEC11A, TBX1, TSGA10IP, CDCA4, RBMX, SLC35A3, NUDT4, AQP4, PDK4, TMTC3, MARCHF7, MT-CO1, CDC42EP3, MANSC1, ZNF260, SOAT1, VSIG1, ZMAT1, MAP3K1, ZBTB24, INTS14, ZC3H12C, DPY19L3, CYYR1, ARL6IP6, NAPEPLD, CYP3A5, WNT3A, UBE2I, TOX, MSH2, CETN2, PTPRS, SNAPIN, TNIK, FAM110B, RNF130, DELE1, USP2, PLK4, HSD17B2, PERCC1, ELOVL5, ANKRD50, APOM, KLHL23, CLINT1, RPE, HAUS6, PYCR1, SEPTIN8, DHX40, GRIK2, CDCA7, BUB1B, MT-CO2, CRISPLD1, SEPTIN2, HS6ST2, CADPS2, RMI2, ITGA11, ITPRIP, PROM1, CAMK1D, PTCHD1, BBS10, SNX9, HJURP, GPSM2, CNMD, TMEM108, C5orf15, OPRM1, CASQ2, LRRC8B, XRCC5, MT-ATP6, NUF2, SLCO2A1, SEMA3A, ZIC4, CBX2, HDDC2, DSCC1, ARL5B, EPB41, MAMLD1, ARHGAP9, CHN1, SESN3, CENPL, RRP1B, ZNF45, SMC3, MT-ND4, PTTG1IP, ECRG4, G3BP1, GPC6, HNRNPDL, RNF146, MPDU1, SNCAIP, PTBP2, TCEAL8, ARF6, NUDT1, TMEM65, LRRC58, CTXN3, PXMP2, CDT1, POLD3, TMA16, RFX4, NUSAP1, MCM3, CTNNA3, PDLIM3, CDC20, NCSTN, PDE11A, EVA1C, MDK, GOLIM4, ACO1, CLDN7, ZNF708, LRP6, PIEZO2, TOPORS, RTL5, IL6R, KNL1, MBNL1, NEUROD4, AKT1, AP1AR, A2M, FADS1, TMEM17, MCM4, KIF2C, KLHL9, MLLT1, BRIP1, ENY2, NXT2, TMEM131L, MRPL16, MACROH2A1, TNS3, KCNF1, DDX52, FOXM1, HNRNPH3, MSI2, MYBL2, OLIG3, PPP4R2, COL4A6, RHPN2, ACTL6A, MAP2K6, DDR1, EPB41L5, TRAF3, BRCA1, NHSL2, PLXDC2, SRSF2, CCNB2, ATPAF1, NHS, NUP43, NIN, SLC5A3, AQP10, CEP295, PRDM11, CDC42SE2, RRM1, PDE8B, TMBIM6, SNN, AR, PKHD1, IFFO2, KIF20B, KDM3B, PIERCE2, ZIC2, SATB1, RAN, HNRNPU, BIRC5, GPR161, CLIC4, RUMY4, SKP2, CCDC34, CFAP298, PABPC4, ARHGEF39, MSC, ZSCAN31, TM9SF3, SFT2D2, ING3, GINS3, CPXM1, ZNF519, ITGB8, RAB8B, HNRNPF, UCP2, GPM6B, MCM6, CGGBP1, SH3RF1, IFT80, KIF22, UFL1, TRMT2B, ZNHIT6, PKMYT1, KIF13A, SGO2, PACC1, CENPF, UBXN4, EML4, NME4, HEMK2, PHF13, PSEN1, MARCKS, LMO4, NEK6, ZBTB33, TPX2, MAK, MGST1, ANKRD45, ARL6IP5, GAR1, GSTO1, IGSF9, SHROOM4, IGSF3, ERI2, WFDC1, MOB1A, KYAT3, CFAP107, GLI1, CCDC88C, GATA3, LGALS3, RAMP2, SNRPB, RNF169, PEX2, TUBGCP3, PRRX1, SMARCC1, E2F3, CASP8AP2, TMTC4, NUP153, SKA1, GK, PDGFD, RAP2C, PRCP, PALS1, IRS1, PHETA1, ZDHHC2, RAPGEF2, ZC3H11A, RFX5, FAIM, CYS1, PARP1, CABP7, ATP11B, STON1, ELAVL1, RGS16, FOXN4, SHROOM3, ABHD17B, SMCO4, ESCO2, UBE2E1, SRSF1, SPC25, RNF138, PON2, FAM111B, ZBED4, NUCLEOLIN, ACER3, POC1B-GALNT4, KLHDC8B, INTS7, CFAP299, RGS8, FUT8, HADH, SLC12A2, ASTE1, NCK2, TXNDC12, NUCKS1, THRB, CDS1, RCN2, EPCIP, FGF19, PSRC1, MT-ND4L, SALL2, MT-ATP8, ABI3BP, PDE1C, CD58, SERPINF1, ESPL1, FAM171A1, CDCA8, LSM8, SRI, CNTN2, FZD4, TBC1D16, NCAPG, EFCC1, THBS4, PAM, PPP1R9A, PCGF5, MT-ND1, HTR2B, MT-ND2, SLC26A2, APEX1, ZFAND3, TMEM51, ARHGAP11A, KIF9, RNF139, GPM6A, MT-ND5, CDC7, CDKN3, TBC1D3, PSME1, CMTM7, TOX3, MRPL3, CNTN3, TLCD4, LYSMD3, SUMO2, HAUS1, COL6A3, QTRT2, SOCS4, UGDH, HTR1D, GPC4, KIF11, MGAT4C, TWSG1, ATP6AP2, LUZP1, TROAP, EXOC4, CROT, CLSPN, YIPF6, SSR3, FREM1, MIB1, ABL1, CMTM6, RAVER2, LRP2, CFAP97, ART3, PLIN5, DEK, BPNT1, SPART, MNS1, IARS2, TNFRSF21, SLC16A9, ALG8, FBXL5, PLGRKT, AKAP7, XPO4, RHOBTB3, RBM15B, B3GNT2, TFAP2B, FER1L6, WTAP, APEX2, HIF1A, FRMD4B, IPO8, CARD8, CCNE2, CREG1, N4BP2, SRSF9, USP25, CWC22, TMEM168, COMMD10, LRRN1, DIAPH3, RASA1, FGF20, ZNRF3, TSPAN14, CBFB, TSPAN2, SAPCD2, MPHOSPH6, POFUT1, POP1, PGM2, CHRAC1, PELI2, ZNF644, ADSS2, ZNF784, RANBP1, SMPDL3B, RSPH1, TMBIM4, FANCI, EZR, LYPD6, HMMR, SLBP, RB1, CENPE, TEAD1, CNOT7, PSIP1, PDE1A, SREK1, CCNJ, ZNF608, TSPAN3, THAP9, UBA3, YES1, CFAP90, OXR1, DNAAF2, HROB, POLR2J3, LRRC9, CCDC9B, NPM1, NRG4, SACM1L, FAP, HYCC1, CD200, HNF4G, UGT3A1, DUSP2, ZNF480, RERG, GNAI2, XRN2, EPHA3, BLM, ERBB4, AK5, FAM217B, PLTP, CHMP3, GTF3C4, CEP55, NOL11, DMD, GEN1, OGFRL1, MRPL19, NPY2R, TACR3, PODXL, BBS5, CLVS1, DECR1, HSD17B8, DGKH, URB2, PM20D2, AUNIP, ZBED5, PLXNC1, PLIN4, DNAJC24, PPARD, TENM3, DCLRE1A, IPCEF1, NUDT11, TMEM181, FLVCR2, PLEKHA7, FGFBP3, RNF182, TCF12, RRS1, ADO, CMTM4, H2AZ2, YEATS4, RPAP3, PIMREG, ZCCHC10, KANSL1L, HLTF, ZNF721, DMXL2, PTGFRN, GNG10, GSR, MED28, RBPMS2, FSTL4, TACR1, SLC8A1, DNALI1, BMPR1B, GCAT, USP13, EXOSC9, CCDC68, MASP1, RDX, CKAP2L, KCNC2, RHOBTB1, ZNF629, FAM20B, KREMEN1, MSI1, RUBCNL, MCMBP, ERCC6L, LDB1, NDN, LRRC42, TSPAN6, WWC1, RTKN2, TF, SLC27A6, TUBA1B, CDC25B, ZNF100, FXN, SOS2, SZRD1, E2F1, BRMS1L, DUT, CNKSR3, SFRP2, C1orf21, LRRC41, PAPLN, SPTSSA, CAP2, VEZF1, IPO9, DEPDC1, SH3RF2, DENND11, KIAA0040, PTCH2, NHSL1, PCDHB5, NIPSNAP2, GOLGA6L2, MT-CYB, MAN2A1, WLS, NDC80, JAM2, OTP, PDE3B, LRRC8C, PIF1, IL20RA, MYCN, CFC1, KLHL35, CDC40, MAP3K4, DDX3X, CPD, ZNF888, COL13A1, SLC36A4, ABT1, PLPPR4, TK1, GDF1, LBR, QTGAL, EIF2AK2, MAGOH, TRIM24, ZNF85, SRSF7, SAR1A, DIS3L, COQ2, C3orf38, TTC12, FAM181B, PDCL, SOX3, HNRNPC, TTK, SHISA3, LSAMP, CXXC4, ZIC1, TOM1L1, ERLIN2, WDR76, ZNF275, FKRP, KNSTRN, PBLD, OLIG2, DNAJC9, GABPA, SFPQ, HASPIN, CENPO, MEX3A, SOX6, NXPH2, TFDP1, MOB3B, APH1B, ZBTB8A, MKRN3, FOXF1, FDX1, NAAA, CHODL, LLGL1, NPAS3, PPM1B, CMTR2, OLIG1, NAA50, SLC6A9, USP38, ANP32A, ZIC3, NIP7, ATAD2, CPSF2, PTPN13, EN1, SGPP1, TYRO3, RUVBL1, ZNF710, CDC45, LRRC4, HNRNPR, CKS1B, RNF145, PRC1, EMILIN3, GNB4, AAMDC, CDK1, LMNB2, CSTF1, NDST1, NUP62, LHFPL6, TM9SF4, GPR63, FZD6, SH3BGRL, SLC19A2, UBE2R2, TMEM164, PDE5A, PRTFDC1, PLEKHG4B, DENND5B, PMF1, MZT1, NCAPH, BICC1, UNC119B, ILF3, HECW2, MTARC1, TNFRSF19, BRD7, VANGL2, NTRK2, TPBG, MT-ND3, ZNF316, THRAP3, GALNT16, DCAF1, SMARCD1, DDAH1, DEPDC1B, HOXB9, SMARCE1, KCTD15, PCP4, PLAGL2, HEY2, CHTOP, LARP7, RBM12, TASOR, MYOCD, GALNT2, ARNT2, SENP6, OGFOD3, FBLN1, KIFC1, PLEKHF2, LRRC8D, RFLNA, TMED4, PNRC2, RILPL2, BRI3BP, HOXA7, POU2F1, TJP1, SLC71A1, SNX7, ZDHHC20, SDHD, CCDC102A, GTSE1, HNRNPAB, MCM10, RTL8B, B3GLCT, C11orf58, ACBD7, PLAGL1, PTPN21, RAB23, MTAP, SLC7A11, MT-CO3, DAW1, MFSD6, U2SURP, ZBTB18, PPP1R26, TCTN3, MEGF9, EDAR, NDNF, WNT4, E2F5, MID1IP1, TAF5L, RACGAP1, BEX3, KPNA2, OSTC, PLEKHB1, LIPG, ASPM, GJC1, VPS25, USO1, MAN1A2, RBM44, RRM2, C4orf46, ARL13B, FAM120AOS, TBC1D1, ITPRIPL2, ZNF322, ENTREP2, SUZ12, LIN7A, ANTXR2, CENPK, GDF11, DCTD, PHLPP2, LUM, ZNF280C, RAD51AP1, DNAJC10, MT-ND6, CRB2, DHX15, UBE2T, LRRCC1, TSLIG3B, BTBD17, OARD1, NASP, ENAH, LGR5, ENPP2, VGLL3, CNIH1, SYT10, AP3M1, DPY19L4, SMC2, ADAMTS3, NT5DC1, DCAF16, RHOG, KCTD1, BAG2, TLK1, TMED7, FAM120A, KLF13, GPC3, ORC6, GALNT5, HPGD, UBE2C, LIMCH1, SNX13, NUBP1, ZRANB2, GAS2L3, TTPA, CAND2, FAM110D, DRD1, SRP9, CYP27C1, CFAP418, ARPIN, DNAJB14, VIM, GPD2, TK2, RHOA, TMX1, CTDSPL, RASSF2, FAT4, CBX3, PKHD1L1, SPCS3, HNRNPK, ANKRD49, SIGMAR1, CHAF1A, IFT74, MBOAT1, ANKRD40, ARID5B, B3GNT5, DENND6A, C6orf120, OIP5, TMCC3, BPNT2, DNAI7, KCTD14, TWF1, ZIC5, GNPNAT1, WARS2, ASCL1, DBI, E2F2, KCND3, CENPM, PAIP1, CCDC25, IL18R1, PATZ1, VPS72, RFC3, SH3D19, FOXB1, KIAA1586, USP1, CASD1, DBF4, TAF1B, SINHCAF, ZNF621, SACS, NBN, EXOC6, TCEA1, IBTK, MARS2, MIER3, ADSL, MTHFD1, ECI2, HNRNPA2B1, HDAC2, MTBP, PDHB, CDCA5, ALDH6A1, TMEM98, ZNF22, SRGAP2C, LRP11, RIOX2, CDO1, MANEA, PTPRD, COL14A1, SET, LMAN2L, MPPED1, PDE3A, SMIM7, CDC25C, GRSF1, CNN3, GOLGA8H, INCENP, VSTM2L, TSEN15, SNED1, SPATA9, FZD9, NRAS, ARSB, LEPROT, ULBP3, NDFIP2, KLHDC8A, RAD23B, C6orf118, CEP43, HNRNPA3, KPNB1, SNRPC, IGF2BP3, DLGAP5, DYDC2, CACNB2, TOP2A, ERH, ARHGAP24, ANXA6, SUPT16H, SNAP23, LCP2, TACC3, IFT56, DDX17, ORMDL3, HTR7, GPAT2, PHF6, CENPI, ARFIP1, ZBTB34, IMPA1, TMEM37, DLG5, HNRNPA1, KPNA3, MTX3, TMEM245, ZBED6, KRAS, SLC1A2, SPON1, MTA3, TCFL5, PSMA4, DLL3, LRRC75A, MCM2, MYH10, RESF1, PDPN, BORCS7, NLGN1, ASF1A, CUEDC1, RCAN3, HS2ST1, GUCY1A1, PTPRZ1, ITGA6, USP12, GGH, SNX18, FAM181A, PFN2, USP7, ATF6, NEO1, ASF1B, GALNT7, ANKFN1, ME2, NUAK1, TMCO1, GPR68, ST6GALNAC3, AURKB, NBL1, TMEM185A, GSTK1, DCAF13, CX3CL1, HMGN3, MKI67, PCDH18, TRIM13, HNRNPA1L3, TDG, STXBP3, SEPTIN11, HES6, RP2, MOXD1, GUCY1B1, TIAM2, CCNE1, INHBB, SP3, SLC6A1, CHST3, CFLAR, FOXL1, CCNF, CHST9, FZD3, FOXF2, TGFBR1, RHBDL3, KIF20A, FGF2, ZNF536, NFIB, ZFP64, DCUN1D1, RABL3, TNKS2, MTERF2, EID1, SLIT1, NHLH1, SRSF6, PBX2, DLD, RAD51, CEP20, SNX24, ZNF532, ZFP91, CLGN, GPATCH2, MELK, ZNF24, PREX1, TMED10, ICMT, IPO7, SLC18A1, NFIA, CIP2A, XRCC2, MEGF10, DNAAF4, KCNG1, PLK1, RBM8A, ELOVL2, SYNJ2BP, PCLAF, UPK3BL1, SCARA3, CDC5L, ORC1, SCCPDH, PHLDB2, ARHGAP11B, LRP8, AASS, PCDHGB6, HMGB1, SPC24, FIP1L1, NKAIN3, CREB1, CTCF, TMEM18, BAHD1, PYGO1, CKAP4, CFAP77, FAM47E, TKTL1, MOB1B, THAP12, SDC2, GNAI1, PRDX3, NIPAL2, MYCL, ZNF121, NRXN3, SEMA5B, BMP3, MGST2, ALCAM, CLN6, NEK2, AXIN2, SGO1, EFNB3, PHF23, KIF15, IQGAP3, CEP83, H3-3A, PBK, CUL5, CDC23, CSPG5, MMRN1, HSPD1, ZBTB12, CALHM4, MACIR, MARCHF6, SLC39A6, XXYLT1, ROBO3, RAB3GAP1, MCM5, RWDD3, KLHL27, PRPS2, TMEM248, SUGP2, RCBTB2, PLCH1, EML1, ARID2, TEX15, BDH2, GALNT1, CENPH, CCNA2, CCNB1, LRRIQ1, SEC14L1, DTWD2, ZNF107, CDC42EP4, RBBP8, GMPS, FIGNL1, PRR11, SYDE2, EYA2, ERICH5, SEM1, WAPL, EIF1AX, MN1, BUD13, PDS5A, ADGRA3, CTNNB1, SNRPE, PRPH2, NECTIN3, EXO1, PHF2, SORT1, SELP, MLC1, PCSK1, STOX1, CD9, CADM4, HSPE1, SF3B3, DCLRE1B, CEP135, DKK3, TUBB4B, NR2F1, FNDC3A, EBF2, MESD, ARMH4, SNTB1, ZBTB39, NKX2-2, ERRFI1, VEGFC, FOXO1, BLMH, POLR1H, PARPBP, TMEM33, CAAP1, CDH24, ATP6V0A2, SORBS2, SALL1, TOP1, HAT1, HMGB3, OLFML2B, PCCB, SLC35A5, APPL2, WBP4, SP1, DNA2, BMP6, ZNF711, PIGF, TUBB, DDIAS, SLC16A1, GCA, SLC18B1, H2AZ1, POC1A, SHPK, KCNRG, UBTD2, GINS1, OGN, SMIM30, PADI1, BMPR1A, CACNA1D, OSBPL11, MAOB, CCDC160, DAZL, RELL1, EFTUD2, SPAG1, PTPRO, IGDCC3, CA14, FOXN2, SRGAP1, FBLN7, ANGPT1, APELA, VCAM1, TMPO, ETV1, C10orf105, GYG2, PSAT1, GPAM
Column: NIHMS2069122-supplement-5.xlsx-TableS3E-Unnamed_28

Paper: PMC12011103 (part 2 of 6)
